Paper: PMC11721540
Source: Rummagene, which extracts columns of genes from supplementary tables. Genes are given as human symbols even where the study used another organism, and not in the table's order.

Column: mmc1.xlsx-Table_S2-symbol
Genes (27): NELL1, NSUN6, CACNB2, DLGAP1, NAALADL2, MSRB3, NLRP1, IGSF1, PELP1, BANK1, HMCN1, PTPRG, MTMR3, LCORL, FAM227B, AXDND1, BCL6, IGF1, HMGA2, THOC5, AP1B1, RABEP1, FGD4, EPAS1, PLA2G4A, COL6A3, ZFP3

Column: mmc1.xlsx-Table_S3-symbol
Genes (25): CTIF, NECAB1, CENPH, ASPH, BDP1, CLVS1, KIF16B, COL19A1, PIK3R1, MCCC2, PDE7A, PTN, SLC16A10, CDK7, B3GAT2, PAMR1, GPC6, KIAA1549, DGKI, IGSF1, DLGAP1, PACSIN2, FAM135A, CCDC125, HOOK3
